Paper: PMC4433200
Source: Rummagene, which extracts columns of genes from supplementary tables. Genes are given as human symbols even where the study used another organism, and not in the table's order.

Column: pone.0126859.s001.docx-0-Unnamed_0
Caption: of factors tested, gene symbol, gene ID and gene name is provided as supplementary **S1 Table**  Factors tested.V / B = vitreous / blood. CRVO = central retinal vein occlusion. Corr. = correlation.(DOCX)  Click here for additional data file
Genes (38): ADIPOQ ANGPT1 ANGPT2 CCL2 CCL7 CXCL11 EGF FGF2 FGF6 FGF7 HGF IFNG IGF1 IGFBP1 IGFBP2 IGFBP3 IGFBP4 IGFBP5 IL13 IL18BP IL1B IL4 IL6 LEP MMP1 MMP10 MMP2 MMP3 MMP8 MMP9 PPBP TIMP1 TIMP2 TIMP4 TNF TNFRSF11B TNFRSF18 VEGFA
